Paper: PMC12897649
Source: Rummagene, which extracts columns of genes from supplementary tables. Genes are given as human symbols even where the study used another organism, and not in the table's order.

Column: ijms-27-01391.nxml-Table_1-Interleukin
Genes (6): IL18 IL4 IL7 IL9 IL6 IL10
